Source: Rummagene, which extracts columns of genes from supplementary tables. Genes are given as human symbols even where the study used another organism, and not in the table's order.

Genes (5): PDCD1, CIITA, TRA, CTLA4, B2M
Column: main.nxml-Table_1-Gene

Paper: PMC11907209
